Gene lists read by software from the paper's tables and supplementary files (Rummagene). Names were converted to human gene symbols, whatever the organism studied; row order is not kept.

Genes (24): AAK1 ABL1 AURKB BMP2K BMPR2 BMX BRAF BRD4 CASK CDK16 CDK2 CLK1 DYRK2 FLT1 GAK MAP2K4 MAP3K5 MARK3 MARK4 PAK4 PLK4 TAF1 ULK1 ULK3
Column: CB-007-D4CB00323C-s001.pdf-13-Unnamed_0

Genes (26): CAMK1D CAMK2B CDKL1 CHEK2 CLK3 DAPK1 DAPK3 EPHA4 EPHA7 FGFR1 MAP2K1 MAP2K6 MAPK10 MAPK15 MAPK8 MAPKAPK2 MELK MST1 NEK1 PIM3 SLK SRC STK17B STK3 TTK WNK1
Column: CB-007-D4CB00323C-s001.pdf-14-CAMK1G

Genes (29): AKT3 BRPF1 CAMK2D CAMK4 CSNK1E DYRK1A EPHA5 EPHB1 FES FGFR2 GRK5 HIPK2 MAP2K7 MAPK9 MERTK MYT1 NEK7 NQO2 OSR1 PAK1 SRPK1 SRPK3 STK10 STK17A STK26 STK38L TLK1 TRIM24 VRK1
Column: CB-007-D4CB00323C-s001.pdf-15-PIM1

Genes (10): APEX1 MPG NEIL1 NTHL1 NUDT15 NUDT22 NUDT5 SMUG1 TDG UNG
Column: CB-007-D4CB00323C-s001.pdf-17-entry

Paper: PMC12584757
